Paper: PMC6548504
Source: Rummagene, which extracts columns of genes from supplementary tables. Genes are given as human symbols even where the study used another organism, and not in the table's order.

Column: elife-41517-supp2.xlsx-S2b-Gene_name
Caption: in 52 distinct haplotypes (referred to here as alleles, following the definition given above, **Supplementary file 2b-c**)  Summary statistics and tests for neutrality.(a) Summary statistics of genetic diversity for CLTCL1 calculated for all analyzed human populations. Abbreviations for summary statistics (on the columns) are reported in Materials and methods while abbreviations for populations (POP, on the rows) are listed in Supplementary file 1a. (b) List of 500 control genes used to assess deviation from neutrality in the summary statistics of CLTCL1. (c) Expected and observed heterozygosity for M1316 and V1316 for all analyzed human populations. For each population (Pop., on rows, with abbreviations described in Supplementary file 1a), the frequency of observed homozygous (Obs.Homo1 and Obs.Homo2) and heterozygous genotypes (Obs.Hetero), the corresponding expected values under Hardy-Weinberg equilibrium (Exp.Homo1, Exp.Homo2, Exp.Hetero), the ratio (RatioHetero) between observed and expected heterozygosity, and p-values for deviation from Hardy-Weinberg equilibrium (chi-squared test) are reported
Genes (483): EPHA10 FAM13B TC2N ABHD18 SLC12A7 TMEM237 EPAS1 STK17B ALPK1 TRIM58 PML ANGPT2 GPCPD1 MFHAS1 UBE2H PCDHA7 AP3M1 DSG3 SLC8A2 PCDHA10 AP5Z1 LIN54 FNBP1 RGPD2 PCDHGA8 DHTKD1 TMEM94 PTGIS ABCA6 MYT1 ERV3-1-ZNF117 EGF SCRIB SF3A1 ABCD2 RAB5B FOXN2 MROH2B REEP3 DPYSL5 KCNJ12 CFAP74 E2F2 FUS CELF3 WWTR1 CRYBG2 CACNA2D4 KMO NFIX ARIH1 RNF168 SP100 RNF17 CLIP2 LRRC2 DNMT1 KANK2 VCL PCSK1 PTPN23 ABCB5 KIF3C SPAST DCLK3 NR1D2 ART4 EXD2 ZNF527 COL3A1 RIMS4 UBE3C NIPAL1 ARHGAP45 ARHGEF26 ZBTB11 SNPH COL15A1 POLR1B CDC14B PROSER1 SLMAP NECAB1 RSL1D1 CORO2A KLF9 PARP4 ZFYVE9 AEBP2 TGM2 PHC1 GRHL2 TIMM50 CFAP263 SLC30A6 NHSL3 ATAD2 KDM4B SNX18 TBC1D9 MROH1 ABHD13 PLEKHG5 ZBTB46 SUSD6 GPSM2 FCRL5 PLCG1 MDFIC SLCO4C1 SPICE1 RELCH CLSTN1 DUSP19 SYCP2 AGPAT5 PCDHA5 NUP50 GOLGA8M AREL1 ARPP19 PCDHA6 SATB2 TPP2 SULF1 ATP8B3 ARHGEF38 GRIN2D GEMIN5 DZIP3 ST6GALNAC5 TMEM63C STRIP2 CEP152 TBC1D9B PKNOX1 SMPD3 BIVM-ERCC5 C3 ZNF496 LATS2 CGN SLC8A3 PLA2G12A UPF1 TRPA1 USP8 PTPRU RNF41 STC2 FGF5 USP42 ATP10A SLFN11 ERMP1 LETM1 PAQR5 ESS2 CD47 UBE2O POU6F1 ERAP1 CERT1 WIPF2 GOLGA8G ACVR2A QRICH2 LRP2BP FNBP1L ATP5MF-PTCD1 RUNDC1 MARK4 ZNF701 ADAMTS14 USP22 FAM217B LDB3 PPP2R2D KIF5A RASEF SMIM14 TMEM87B POGK EIF5A2 MARK1 RGS12 ZNF765-ZNF761 NSD3 ARHGEF5 RPS6KB1 LRRIQ1 KDM2B TTC7A GOSR1 CRTC3 CC2D2A CLNK PPM1F ZNF566 AHRR COL18A1 ITGA6 MTMR6 HGSNAT CAMKK2 SLC6A20 DPYSL3 WDR90 SH3BP4 AGO4 SH3RF1 ZNF286A BARD1 MIER3 TMEM236 LMTK1 TOP2B ABCC6 JMJD6 CCN4 DAG1 SERTAD2 RBM26 IPO8 LMO4 AKT2 PIK3CD SLC26A7 TSPAN11 CD38 RASSF2 UCHL5 TIMELESS TTC33 PCDHA12 GJA3 ADGRB1 GIT2 CALU MBD2 DSC2 ULK1 FOXK2 HMGCS1 UPF2 YTHDF3 CFAP43 NFAM1 UMODL1 ZDHHC11B SLC6A19 VLDLR NCBP1 IFT140 DEPDC1 ZDHHC20 CRKL NUP210L ZNF570 ZNF268 EEIG2 ADGRD1 RANBP10 DISP3 PALS1 STK38L RFT1 ETV3 RHOBTB2 STAT5B MEF2A NEURL4 FERMT1 ZNF398 DNAJC3 SLC5A7 STRC GOLGA8S NAP1L1 SMC4 KIAA1143 KCNJ10 CHRNA4 CPAP HSPH1 A2ML1 DENND3 FOXJ3 TTL SMG9 POFUT1 ABCC2 ZNF429 CLUH IFT172 YPEL2 TTC21B PUM1 NBPF11 KIT ZNF331 PAN2 UBIAD1 NLRP1 NIPAL3 MYNN SNRK ARHGAP11A LPCAT2 DNAJC5 KANSL3 FAM78B SMAD9 ECE1 MORC2 FOXJ2 ERAP2 NAPEPLD PRX VAMP4 EML4 UBE2K MCMDC2 ZNF260 FBXO33 CNTNAP1 FANCA MTMR7 CCSAP RIC8B ZMYM6 RHOBTB3 BLTP3B DNAJC18 CDC42EP3 TYW5 COL1A2 PPP1R12A RNF43 CACNA2D2 SLC15A2 TIMP3 AQP4 NSUN4 TFAM VANGL2 OSMR NMNAT2 HLF PHF2 SLC35E1 PLB1 PPP4R3B PPIP5K1 TPCN1 SDC3 SALL3 RXRA PCYOX1 PTGS1 SH3D19 KBTBD12 COL16A1 ZMYND8 PTPRE ARSB TARBP1 TOPBP1 SMC6 GNE ZNF716 SLC25A37 ZBTB47 EPS15 ARHGEF7 IFT74 NUTM2D FBXO28 TSC2 PCDHAC1 PCDHA8 DHX33 MYEF2 ARHGAP28 MTMR12 COG6 NAA15 GOLGA8H INPP5D EIF2AK4 USP3 SPOCK2 SGTB MAPT GOLGA6C RAB6B ABCC3 SLC39A10 NISCH PLCH2 ZNF320 SCD PCDHA13 UBE3A PDE4C CAPS2 PTPRZ1 DROSHA TMEM26 SLC67A2 CYSLTR2 USP7 ARAP3 NOL8 FAM91A1 ARHGAP19 SALL1 TTC9 ERO1A SH2B3 PCDHA4 EIF4G1 GOLGA8O KITLG NPHP3 MET RHBDD1 MBTD1 RPS6KL1 FAM120A THEM4 SYT11 PTGFR GNS PFAS RCSD1 ABCC12 PRKAB2 DEPDC5 MFAP3 CNST ASAP2 LOX ADGRB2 TEX2 EMP2 RBM47 RASA4 ADNP2 STIM2 ST8SIA2 PTCD1 RUSC2 DYRK1A HR EFCAB5 HDAC5 ZNF529 CCP110 COL17A1 GOLGA8J SYNPO RAB36 JAK3 LCORL FANCD2 CXXC4 USP25 FAM168B ARHGEF18 NRAP DIP2A UNKL CMKLR1 SCRN1 GDA ATP1A2 TLR4 KDSR PKP1 SLC12A3 ADAMTS7 ZNF91
